Paper: PMC8343581 (part 3 of 3)
Source: Rummagene, which extracts columns of genes from supplementary tables. Genes are given as human symbols even where the study used another organism, and not in the table's order.

Column: fcell-09-698639.nxml--Gene_name
Genes (26): NMI MCMBP CDC45 BRAT1 GBP2 POLA2 CDCA5 ITGA5 PCLAF CDC23 GINS4 STAT1 ICAM1 CD47 TFRC CDC123 BAX NKRF CDK4 PCNA IKBIP GMNN ITGB3 GZMB CD44 TGFB1
